Source: Rummagene, which extracts columns of genes from supplementary tables. Genes are given as human symbols even where the study used another organism, and not in the table's order.

Genes (2315): RO60 GNE SAMM50 AAAS SLC27A4 RPS3 ILK PDHA1 SBF1 MCCC2 KIRREL1 PPAT EXOC8 ARHGEF2 RUSF1 DGAT1 RPL27 NRP2 ALS2CL FNDC3B GSTK1 TRAP1 RHOC IQGAP3 RBM4B EIF3C ERAP1 CCAR2 RSAD2 CYBRD1 INTS7 ATP11C ETFA WARS1 HSD17B4 IARS2 RPL28 GTPBP6 F3 NRG1 RPS15 WDR43 GK SRSF10 SLC25A5 PDS5A PSMA1 ZC3H7A CTBP2 ASPH EXOC5 DSG3 COG6 LAMA3 OSBPL3 ELL RALB SLC25A32 IFFO2 LCLAT1 MYL4 DSG2 CLASP2 SNX8 DHX16 ELAVL1 HEATR1 NIPSNAP2 MYH10 PEBP1 TM9SF3 MAP7D1 MX1 CCT3 KPNA2 RPL4 HNRNPA1 HSPB1 DDO PTK2 SYNM CTNNB1 PPOX NUFIP1 SLC7A1 FRYL TES PRKD2 NAT10 SIRPA SLC20A1 MAP1S CPD SHMT2 ACTBL2 RBM39 TLR10 RPL7 ACVR1 CP MAP4 ZNFX1 EIF3E GARS1 POLD2 CGN TRIM41 EIF4G1 DERL2 SORBS2 DDX52 SETD2 INTS9 CDH10 IGHMBP2 BZW1 IFNGR1 PHLDB1 RTP4 L1CAM NAV1 DHX30 VMP1 SMC2 SECISBP2L RNASEL DTX3L STAT2 ABCD1 PSMA8 ZSWIM8 MAEA CDC42BPA SFXN1 LNPEP RPL21 MARCHF7 HNRNPDL TMPRSS4 IFIT1 DSTN IDH3A TRIP13 TRMT1L RIOK3 IFI44 HNRNPA3 PEX6 DNPH1 DHRS2 MCM3 CKAP5 HNRNPAB PLXNA1 ANKRD27 NOC3L MX2 LPCAT4 ROCK1 PDE4DIP SLC35A2 PICALM NCAPD2 LARP1 HEATR6 RPN1 RASAL2 UACA KRT76 KRT27 GPHRA ADGRG1 HSPD1 RPA1 CEBPZ AFDN GEN1 NDUFA13 PLA2G3 GPN3 SNRNP27 TIAL1 SPG7 POLR2A RPLP0 CARD6 PRMT5 SFN SLC44A1 KIDINS220 IGF2R HNRNPR ARFRP1 ZWILCH LLGL2 QRICH1 ARHGEF17 ATP5PB MFN1 IPO8 ITGA6 MCU RTCA TJP3 RPL8 MLLT11 WDR37 IFIT5 XAB2 CDC42EP1 VAC14 IGF2BP1 MAD1L1 EIF4E2 ATM TLN1 CCDC88B RAB22A HERC6 RHOG HNRNPUL1 RBFOX2 STAT1 HSDL1 PARP4 ODR4 ACTR1A EHD1 MMS19 NUF2 ACAD11 OPA1 GLIPR1 CDKAL1 FHL2 SLC25A12 DCTN5 SBNO2 WDR75 MPC2 BAK1 LRRC41 DSP TUBGCP2 SVIL TAF6L PEX3 VDAC2 NOLC1 OAT DNASE1L1 H4C7 COPB1 RIC8A UQCRFS1 LAD1 TRIM25 PPFIBP1 GCN1 YWHAQ PRPF38A NSF FAHD1 LOXL1 CHERP ETS1 BBX BMP2K RICTOR PPL ADRM1 DARS1 PTPRM DCP1A UBE2D2 PSMC5 MACO1 ZFP36L1 CDC20 FAM162A KIF7 NOP56 DSC1 MOV10 CDK5RAP1 RIN1 PGM3 CCT4 NCAPG OXA1L MTO1 VASN NOC2L WDR7 CUX2 ARHGEF40 TMEM214 SCPEP1 DDX1 DHCR7 NEK6 HYAL2 RPL13 IDH2 CENPE POLDIP3 FLNB CFL1 SDAD1 DOCK1 ITGA3 SMC6 NEU1 DTWD1 GALE PRR11 MARS1 BUB3 EEFSEC SMARCAD1 NPEPPS MICAL2 ARFGAP1 YME1L1 SAMD9L STK3 ACSL4 TNPO3 EXOC1 CKAP4 PIK3R4 ACACA ATAD3A MYO1C PARP9 MMAA ABCE1 EIF4G2 MTIF2 EWSR1 FRMD4B ZNF326 RPL19 NDUFS1 GIGYF2 EPPK1 NAA10 WNT5B UTP4 ITGA2 EXOC3 NKIRAS2 METAP2 CDC45 CSDE1 RNF5 TNRC6B TNS3 TCERG1 ABCB1 CA12 SUN2 EIF2AK2 LARP4B MTCL1 TMED7 ESRP2 ZC3HAV1 FARP2 LAMB3 DCAF1 COG5 PKP3 DNAJB6 HSP90B1 CCN1 CLIC1 H3-3A VAPA OXSR1 KRT18 HASPIN ATP1A1 JUP HNRNPA2B1 SMG5 TUFM MYOF STAU1 SCO1 SECISBP2 KIFC1 MLH1 PMS2 PAN3 TMEM131 PKP4 SMTN SEC31A IGSF8 MYO1D NDUFB4 WDR36 PMPCA RRAS CHD1L ITGAV UBE2S CHD9 LOXL2 ZW10 CD44 RPS19BP1 PML SRSF1 TBK1 SRSF2 POLRMT KIF1B UBA2 USP4 APEX1 SPAG5 RAD50 RBM47 COPG1 MYCBP2 RPL6 RPL13A SUCLA2 PITHD1 S100A10 ACAA1 GSPT1 PKN3 ENO1 ADSS2 TNS4 LGALS3 LTN1 PSMC1 RPS27 SNTB2 SRRM2 EIF5A COG1 NUP43 HADHB KATNA1 ALDH4A1 UQCRC2 ITCH ARMC10 RBM33 AP3S2 ACTB PTPN1 STK25 FANCI RAB5C EIF3F MGAT2 TOR2A NDRG1 PPP2R2A COG4 EPB41L5 PDS5B EHBP1L1 CAVIN1 HNRNPK PLXNB2 MTPAP BIRC6 PSMA7 RPS20 DIAPH3 BCKDK RPUSD3 COQ8B PDIA4 WDR90 RRP12 PTPRG THRAP3 PSMD1 YTHDC2 DYNC1LI1 USP30 SFXN3 ALDH5A1 IGSF3 TPP1 USP43 TTC7A PAK4 RARS2 VAT1 PLEKHA1 TEX10 ITGB4 LRRFIP1 SNW1 TPP2 ERBIN UGP2 GNA11 DNAAF5 CUL4A PRNP HSPG2 TNFAIP2 DVL2 KIF5C VIM HK2 STRAP WIZ NIBAN2 FTSJ1 CLPTM1L RPL18 ANLN EPCAM EHD2 ABHD16A NBAS CHTF18 WASHC4 DLGAP5 ULK1 NUP133 ILF2 RPS15A FBL RBMS1 CLASP1 TUBB NUBP2 MDH2 SOAT1 KDSR RPSA AKAP11 HSP90AB1 RTCB NDUFA10 EEF1A1 CTTN ALG2 DCBLD2 RANBP2 OTUD4 RRM1 FLNA RFC5 MYO1E FHOD1 RPLP2 DNAJC13 KHSRP CD79A JAGN1 ATP7A PIEZO1 PGAM1 ENPEP PLAUR KIF15 NUP188 P4HA1 RACGAP1 RBM3 CELSR2 RPL3 UTP15 ARPC3 CRTAP WAPL TSC1 ERBB3 MBNL2 GARIN1B MICAL1 SLC35A1 CYP51A1 MCM3AP FIGNL1 CSE1L TMOD2 GRAMD1A NAV3 GOSR1 NSUN2 DDX17 OTULIN PTPRF RPL30 GNA13 CAND1 ERBB2 RFC2 PSMC2 CAVIN3 FXR1 FAM171A1 EPS8L2 ZFR ME2 STK17B TMEM70 AP3B1 PTK7 MRPS31 PRDX1 PRICKLE2 FUNDC2 IFRD2 SLIRP TUBB4A DDX39A PAN2 MPV17 TNK1 MYO18A NUCLEOLIN SYNRG PRPSAP1 LRRC1 FLOT1 ATL2 KTN1 MGARP FDPS POLD3 PSMD11 MAP2K4 PRP4K EPHA1 DYNC1LI2 MBOAT7 MTOR RACK1 NCLN RPS25 PPP6R1 RPS13 PKP2 XPR1 SEPTIN9 PNP MTHFD2 HACL2 NFXL1 TUBB2A GALK1 ECPAS SLC27A1 TIMM17A EIF2B1 TNRC6A PSME3 KLC1 PASK PRRC2B TRIP6 SNRPD2 CWC22 MAST4 GOLGA2 ICAM1 CCDC47 WWP2 MAP2K3 SULT1C4 IQGAP1 PNPLA6 IARS1 NR1I3 SENP3 USP5 GIGYF1 KNTC1 ARF3 SLC16A1 UBE3C CDK4 EEF1D ANKFY1 DCDC2 PHLDB2 SCYL1 SCRIB LPGAT1 RAB29 MRPL15 RBBP9 TCP1 CAD CEP68 PRPF8 RPL22L1 DDX5 ASCC1 MDN1 SFXN2 COPB2 FZD6 HUWE1 HADHA AHR ENDOD1 LUC7L2 EXOC7 CDK2 COQ6 AKAP12 MAP2K2 SMG6 NDUFA6 AFG2B PELP1 DHX40 YARS2 ANXA1 EPHA2 DTYMK BCS1L SLC38A1 BLM CAPN5 IRAK1 AUP1 SEMA7A PDHX SEC22B RUFY1 BCLAF1 TPBG USP18 PARP14 SLC12A2 MARS2 DNAJC11 EIF2B4 SDF4 KPNB1 PSMA6 FMR1 CINP ACACB AIMP1 RAF1 SMC4 EIF5B RNF213 HBS1L RBM10 ALDH18A1 PARD3B ALG11 RFC3 TRADD AP3M1 DOCK7 INTS1 ESYT1 WDR6 TTF2 SKIC3 PACS1 SCFD1 SEC13 PABPC4 MCM2 MCM7 HYOU1 NUP160 FUBP1 CXADR RHOD RAB34 PES1 PCCA UGT8 SLC25A10 PLK1 ARHGAP31 SACK1F NSDHL NOL10 PTBP1 MSH6 HADH PTPRD EEF1E1 BDH1 MRPS12 MKI67 PRKAR2A NCAPH HNRNPM GNAI2 SLC4A2 ATP5F1B NSMAF DOCK6 C2CD2 PARD3 PEAK1 RARS1 EPHB2 KRT3 SNX6 DDX46 BCAR1 DAO DEGS1 PLAU SRPRA DNAJB1 CARMIL1 PODXL SGO1 LARS1 TRMT10C SYNE2 EMD LRRC40 PPP1R13L NOP58 GBF1 STAU2 PCID2 BST2 TRIM27 ANO10 KCNN4 MROH1 FBXL8 ABCC1 APOOL AFTPH ACOT9 NECTIN3 ATP2C1 PLEKHA6 KIF11 XPO7 IPO5 S100A8 RPS28 MTCH1 SNRPD1 HIP1 KANK1 RPS6KA1 CHD4 PCDHGB5 PUM1 MYBBP1A DLD GMPS LRRC47 PLEKHA5 SDHA RPL11 IL1RAP ATP1B1 QARS1 PPP2R1A PSMB6 IDO1 SGPP1 SDC1 HNRNPH2 NUP205 MFN2 CALM1 GAK HNRNPH1 AP1M1 RHBDF2 CHPF2 PCBP2 RAB2A ACAT1 USP9X AP2M1 VPS52 CBLC CANT1 ARAF CLPX RPL23 MCM5 PEX1 NEURL4 KNL1 YTHDF2 RFC4 MYO5B HEATR5B SLC25A18 NARS1 CDK17 YWHAZ DAP3 PLEKHG3 HMGCR DENND3 TAP2 ARVCF SHROOM2 CSNK1E DYNC1I2 ACADVL DPP3 AP3D1 ZDHHC5 FEN1 ERCC3 MAP7 KIF23 RAP1A ORC1 VPS16 LAMB1 RAB7A DCAF5 NOM1 TIGAR RIOK1 CDCA2 UBTF ASMTL WNK1 RPS8 INTS11 PYCR2 NUP98 KLHDC7A PVR ASCC3 EGFR EMSY PRDX2 TTK DDX47 SRPX2 LENG8 EIF2S3 NEK9 CTPS2 DPYSL2 MLF2 RRP1 ZNF609 IPO4 FASTKD3 CNOT1 TMEM209 SPATS2L OGT ACADM SF3B1 PEX11B PUM2 AFG2A DOCK5 PHKB PTPRA SQSTM1 G3BP1 RELCH LRRC8A CLU VPS4A MACC1 MTMR10 COQ8A ADGRE5 NECTIN1 BMPR2 CMPK1 RPS12 VAPB CAPZA1 TUBB6 TBCD CPT1A SLC25A11 ST3GAL6 ERGIC2 PKM GNB1 MON2 MRPL16 SENP1 UVSSA DNAJC16 SNX27 ALG1 PTRH1 HLTF OAS3 MTFR1 XPO1 PLXNA2 HMGCS1 TANC1 MAIP1 SLC25A3 LBR ADAM17 HOOK2 MRC2 FMNL3 KCMF1 RBM15 TMT1A TUBA4A IRF3 DDX49 FOLR2 PKMYT1 ARPC4 MTHFD1 NIFK AMFR CLPP INTS3 ACTR2 PEX16 POLE CSK VNN1 DCTN1 VCPIP1 SERPINH1 ITFG1 SYMPK PTBP3 KIF3A RPL35A PHB2 SNRNP200 GAPDH CAPZB MSH3 STK17A ARF5 HK1 VPS18 EMC1 SPINT1 NUAK2 HDAC2 NOTCH2 SFPQ RAB11A IFRD1 INPP1 ARHGAP32 KIF2A UBE2G2 RAB10 GOLGA3 SEC23IP SAMHD1 PSMB4 DTNB LRRC59 KRAS MTCL2 VCL IGF2BP2 SH3BP4 BYSL KIFC3 FZD2 COA3 SACK1D CLINT1 GSN HERC2 CDC73 TRANK1 SMC5 CASP8 LDLR ZC3H4 FOXRED1 CAT PGAM5 RIOK2 U2AF2 UBA1 RAB25 PSMD2 RPS4X SLC5A6 DNAJA1 GALNT3 NDUFS7 NPC1L1 TPM4 HPRT1 NUFIP2 PSMB2 SCAP RIOX2 MARK2 LAP3 TMTC3 TRIP11 POLR3A RPL9 COA1 ARHGAP12 ANXA3 MVP PATL1 CLK3 ABCF1 FAR2 SMG1 ADAR PFKP TPX2 SUCLG1 TAP1 PRKAA1 CNDP2 GAPVD1 TMPO PFAS NAMPT BUB1 ELOVL5 PCM1 IPO7 ERLIN1 XPOT RPL15 PSMB10 UBAP2L FLT1 RAB11FIP5 MRPL21 NCOR2 VPS13C DDX18 RPS18 TUBG1 ITPR2 GNB2 NAA15 FADS2 NPNT SLC25A13 BLVRA STX11 STK39 LYN RNF126 BUB1B CAPN1 SPTAN1 MAP2 GNAI3 SPCS2 TARS2 NGDN MASTL SMARCAL1 PGM2 COPG2 TRA2B SMARCA5 AKT1 MPC1 GNL2 UQCRC1 DICER1 SIRAL1 UCK2 NUP214 TUBB4B UTRN RAB14 ATP11A DDX6 SLC9A1 UPF1 ATL3 ECT2 AMPD3 EPS8L1 BAG6 MICOS13 DAPK3 PRPF19 RAP2B VARS2 NIPSNAP1 HSPA8 CTSZ STK10 KRT80 DHRS7B CAPRIN1 DDX19A PSMC6 SMPD4 RAB5A LONP2 PLPP6 SLC1A5 PARP12 PRKCI PANK4 DYNLL1 XRN2 CORO7 RPL37A PRRC2A BCKDHB RPL7A VPS11 GSDMD PLEKHA4 HSD17B13 PISD TRMT2A CDH17 LMLN COPZ1 PSMD13 RETSAT ACP6 AP1S1 AKAP9 CHST14 ARF6 SHROOM3 CDK5 CTSD GPAT3 STT3B TSLIG3B PCCB CYB5R3 AHCTF1 SRSF4 CHEK1 HELLS CCT6A UBE2L3 LTBP1 TBC1D2B CHP1 PPP6C MCCC1 RCN2 GLIS1 RPAP1 RAB1A ABHD12 SPTBN1 METTL16 TENT4B NXF1 SLC25A1 AP2A1 SLC39A14 CRYAB MRPL28 USP53 RPS6KB1 ITGB1 NOP2 SMARCA4 NAV2 MYO10 IL6ST NOL11 RAC1 FIP1L1 WDR46 PSMD14 ARFGAP3 COXFA4 AKAP13 OAS1 SACK1H RAD51 TTC27 TUBGCP6 SNRPB SAMD4A HNRNPA0 AGPAT2 FRMD6 SCD NOP14 TECR EXOC6B UBAC2 LUZP1 NEXN BAG5 GOLGA4 PTPN12 RFC1 RTRAF ATP8B1 NCOA4 LSM12 RAP1B AGK EARS2 SPINT2 PTPRJ EXOC6 SPART CDC42BPB PSMA2 ARHGEF1 KIF13B ANKRD52 TSLIG3A SNRPE PTRH2 BICD2 RIPK2 ATP5MK ADGRG6 ITGA1 AFAP1 ANXA2 CAV2 YWHAE PCNA SEC16A RHOA RNF8 DLG5 YIPF5 LOX SLC25A36 LIG1 ISOC2 FXR2 NOD1 IGF2BP3 FAR1 FLRT2 LLGL1 MYL6 MRPL20 EXD2 SPTLC1 NF1 UTP20 POLR2B NOP9 CDIPT NOC4L ARHGAP8 TRNT1 RPS27A RSL1D1 SYNCRIP PSMC4 TAGLN2 SHROOM4 CD58 AGPAT4 ACADS CAMSAP2 RFK ALDH1L1 NHSL1 ITM2C WNK3 FASTKD5 ARF4 ACOT13 SMC1A HSD17B12 MYO1B DDR1 ABCC4 GATAD2B EPB41 CSNK1G1 EIF2B5 RBM12 AHSA1 MTREX BSG TMX3 TRIP4 SGK3 TRIM33 H2AC12 BAX IDH3G HELZ2 UXS1 LRP1 CTPS1 CD151 AIFM1 CAP1 MTFR1L ERLIN2 ALDH1A1 ALG5 PDHB DHCR24 CYTH2 LMO7 RAB3GAP1 DDX56 PGK1 DDX60 EEA1 CDC27 PFKM CELSR1 LIMK2 PREB TONSL DHX37 ANKRD28 CLTC VIPAS39 TSEN34 FTSJ3 PMPCB CNNM4 THUMPD3 NUP93 FCSK TFIP11 PAPSS2 PAK2 LRRC42 SACM1L TEP1 AK2 DCAKD CPSF1 NEK7 RAD17 PCK2 CDH3 PPP4C CTIF IGDCC4 NUB1 LGMN GALNT2 OBI1 TMED5 APMAP DHX58 DECR2 ABHD14B ERGIC1 YARS1 PIK3C2A MAGED2 EIF4A3 VPS33B VCP TOMM22 INTS2 FARSB TSPAN8 SRP54 MT-CO2 FARP1 JAK1 NNT PRUNE1 TRIO CTNND1 KIF5B ACSS1 SCOC RAB13 FAM234A MSTO1 SUN1 ERAL1 COPA LRPPRC SAE1 GUSB DAAM1 IPO11 NT5DC2 ABCB7 FLVCR1 FAF2 LONP1 SLC25A15 GLE1 SKIC2 ASPM COPE MAK16 ESRP1 PDCD6IP RAB8A SBNO1 GLS GTPBP10 STOML2 ATP5PO ACSL3 TUBB2B MARK3 MACF1 UFL1 MPRIP NUP155 MAP4K4 TMEM33 MYO9B CTBP1 PLXNB1 MCUB RPL12 MISP RPS26 P4HA2 ITPRID2 SGPL1 LDHB KIAA1671 FAM111B BMP1 PLAA ITPK1 PHLPP2 RIGI FASN EHD4 SAR1A SRPRB IKBKB SIGIRR HSBP1 EEF1G BCAM PTPN13 OGA ESYT2 SSR3 ANKZF1 GNAS SPAST FGD6 NDUFA9 DGKA KIFAP3 LAMC2 MPZL1 TAMM41 GRSF1 ATP13A1 RAB33B R3HDM4 GCKR FDFT1 U2SURP STC1 CERS2 BCAS3 PTPRB TINAGL1 TANC2 SQLE STARD13 EIF3G MTCH2 PCNT MYH7 DNM2 LGALS9 METTL13 ARGLU1 RBPMS PYGB F11R SHFL UGGT1 CARD10 SAV1 RPL24 TMCO1 UNC45A SLC25A29 CHUK LAS1L PITRM1 CEP350 GCAT DNM1L CCT7 ABR UQCRQ HACD3 GRAMD2B EIF4G3 ATP5MF NDC80 STOM SEMA3C HAT1 OSBPL8 ALDH7A1 ST3GAL4 PPFIA1 FAU ACOT7 ATP2B4 STAMBP WDR59 DNTTIP2 CHD2 ENTPD3 ASNS RPS23 SDHB AUH GPX8 ANK3 RAN NEK1 SUPT16H H2BC12 HNRNPU CTSB ABCB10 ZNF512B MTHFD1L EHHADH SH3PXD2A DYRK1B SEMA4B SCYL2 UMPS VCAN EP400 DUSP12 ANO6 DDX20 ZNF281 INHBA SEC61A1 ERC1 AATF SIPA1L1 PON2 RPS27L FAM120A PCDH1 NOL9 LMNA NUP153 ANAPC7 FH MRPL14 SIK3 PDLIM5 TARDBP TRAPPC10 ARFGEF1 YWHAG HSPH1 FANCD2 PTPN23 CCP110 CD302 ITGB3 DCAF7 CDC50A ARHGAP23 ACAT2 APLP2 SYNPO DHX15 CBX3 CYFIP1 GPN2 EPRS1 HEATR3 RPS3A RPL14 PDCD6 SETX PYCR3 TOP3A CYC1 DOCK9 TENM4 CEP192 EXOSC10 SAAL1 DCK SQOR DHRS13 AKAP8 TMEM120A SACK1B PRRC2C POLA1 DHX38 EPM2AIP1 RAB18 NASP HDHD5 RNPEP RPL22 RBBP7 RIOX1 SYDE2 LARP4 ITPA DNA2 RPL10A ATP6V1A SRGAP2 NTPCR LAMC1 MMP15 LDHA VDAC1 HNRNPC RAB3D RAB21 MET SERBP1 XPO4 PSMB5 RPL34 LIPE PSMD12 NOB1 NECTIN2 HNRNPD HDAC10 ARHGAP39 PIK3C3 HSD17B10 NPM1 TOMM70 LIMA1 VANGL1 GRIP1 EEF2 UBAP2 BTAF1 WRNIP1 HDLBP TCAF2 ORC4 RRBP1 DBNL BCKDHA LUC7L3 RNH1 ISG15 GGCX CEPT1 SUCLG2 COG3 CAPG AQR PLIN2 CSKMT PPM1K PRSS22 TFB1M PFKL RIPK3 ARL6IP5 G3BP2 PPP2R1B FLII TMEM263 KRT14 ACADSB ACTG1 TIMM22 DNAJC10 PDIA3 RRP1B TMEM11 CNOT12 ASXL1 ABCF3 NUP37 EIF2D FOLH1 PSMC3 DDX24 ERGIC3 PRKCD ST14 GPR180 ITGB6 YIF1A GEMIN4 PDCD11 NUMA1 SNX7 SEC11A SLC25A20 TPM3 BAIAP2L1 SRSF5 YWHAB PIK3CB MRPS18A OAS2 IFI44L HNRNPLL VPS13A SH3TC1 RBM14 HIP1R TNS1 NLRX1 CSNK1A1 WDR3 RAB2B POLR1B ITPR3 SPTLC2 PSMA5 HJURP HSPA4 SLC25A19 SLC4A7 FN1 VWA8 PNO1 ACTC1 GTPBP8 DPYSL3 UBR4 LSR DNAJC19 SLC25A16 ADAM9 AHNAK ALDH3B1 ADAM10 NCKAP1 VPS53 NOTCH1 RINT1 PGRMC1 PLXNB3 USP7 SLC25A42 RAB5B EXOC2 SEPTIN2 DEPDC1B KIF1C RBM15B CDCP1 AIMP2 CIAO1 ROCK2 COL17A1 BAG2 ARFGEF2 TPM1 PSMD5 TIMM29 CIP2A DDX10 PRPS1 ALMS1 RPS7 ARAP3 HTT TGFBI GCDH KIF2C MRI1 JAG1 CDK18 FBXO7 PTGFRN SMG7 DDX41 ANXA8L1 RRAS2 VPS41 NDUFA12 AARS1 ALDH16A1 SLC33A1 RBM44 POLR2C ATP6V1B2 RAP2C CADM1 AKAP17A ABCD3 CTNNA1 PTGS2 HSP90AA1 CD109 DNAJC6 TRABD FLRT3 RHPN2 DHX9 RPS11 CAPN2 NRAS VPS8 SRP68 ATP6V1B1 CAMK2D POLR1A SCARB1 STEAP3 EPHB4 ETFB DST TAF15 BRIP1 ARCN1 NUP107 ELP3 CWC25 ARL2 WIPI2 GPRC5A DENND4C EFNA1 BZW2 FUS DCLK1 PAICS MYD88 RPTOR DUSP11 GPD2 SF1 MYH14 MYO19 ARL8B SULT1A1 LARP7 CLUH EZR RPS6KA3 GOLM1 SLITRK4 TAOK2 STK4 ALAS1 USP10 FARSA SEC23B RPL27A UBE2Q2 AFG3L2 GANAB RAB1B GOLGB1 NVL PRPF6 NAP1L1 POLD1 IDH3B POLR3E STAT3 RPS5 MAPKAP1 CDC6 CRYBG1 PTCD3 SSR4 PSMD3 MGAT4B GFPT1 STK24 SERPINB5 IDH1 COX7A2L RRM2 ACTR3 FGFR1 AP1M2 BLTP2 KCNH7 BAZ1A PPP1R12A CPSF2 SNX2 TK1 NONO TWF1 CCT5 CWF19L2 RPS17 MYH9 SPECC1 IVNS1ABP TIMM50 REEP4 DYNLT1 ACLY PTPN2 RBM27 KARS1 CDC42BPG PIP5K1A ECHS1 EIF3A CANX MAPK8 G6PC3 GLYR1 RRAGA OSMR HSPA9 TIMMDC1 CHCHD3 ACAD9 MUC1 CARM1 PI4KA UBLCP1 DIAPH2 GEMIN5 EIF2B2 ALDH1L2 SPC24 MYO5A MYL12B TOMM40 MSH2 RAB9A POLR1C RBMX EIF2B3 CDK1 SLC25A25 ZNHIT6 PHLDA1 ATAD1 STK38L ABCF2 SRRT H2AZ2 ABCC5 MYEF2 PRAG1 SLK MATR3 MCM6 RPL18A GSK3B SEC24C RIPK1 ARL1 DERL1 GLT8D1 NSD3 CFL2 CYP4F22 CAST FECH SLC30A9 DDOST TYK2 PTDSS1 RPN2 TUBGCP3 RC3H2 SLC2A1 AURKA PFKFB3 LTV1 UBXN1 SLC39A6 PPP6R3 MTFP1 TOP2A EML4 DDX21 EFNB1 FAT1 YTHDC1 ZC3H18 RAB35 TJP1 EIF3D TPR VARS1 ATXN2L HSD17B7 HSPA2 CD74 SLC35E1 SLC25A6 SNX4 RUVBL2 RHBDF1 PC CDH6 PNPLA8 CDK5RAP2 SRSF7 MRPL10 TTC21B PRDX6 RAB43 CEMIP2 STT3A ARFGAP2 NEDD4L TNPO1 RUVBL1 SLU7 GLG1 RPL35 RBM25 REL SLC25A35 CCT8 DPM1 TFPT EVPL EIF4A2 HSDL2 KHDRBS1 NISCH CCSER1 ECE1 SCAMP3 GTPBP4 MAST2 EDC3 GNL1 ARHGAP21 DDX50 TKT MAT2A CYP1B1 EXOC4 SMC3 TIMP3 IRS2 NUP88 ACSL1 XRN1 DIS3 ATXN2 HNRNPUL2 PPM1G HNRNPL PDPK1 USO1 SLC39A10 SPTLC3 DRG2 RASAL1 PMS1 INTS5 ATP2A2 NDUFAF6 PCYT1A TAX1BP1 DIAPH1 ARPC1B DNAJC1 AP1B1 DNAJB11 MELK PIPOX HSPA5 FBXO30 FAM114A2 RPL10 MAP2K7 CNOT8 DAG1 CCDC88A FAM91A1 TRAM1 SERPINE1 GNL3L UBR5 TTC17 ACTN1 PRPS2 NDUFA11 FLAD1 ILF3 IK KIF3C AGRN AP2B1 RAB3IL1 VAMP5 CPSF6 PGD CPAP FUBP3 EMC3 GALK2 RALY STXBP2 TOR1AIP1 USP24 YTHDF1 TMPRSS11E VPS4B PGS1 ATP5F1C MYADM CDH1 SCEL COBLL1 ESF1 ARHGEF28 CHAF1B CEP170 STK38 LSG1 IQSEC1 LUC7L GNL3 MCM4 MINK1 PGPEP1 ATP6V1H DYNC1H1 SRP72 TBC1D5 SLC25A4 ATP1B3 RPL5 IGSF5 PLEC PRKACB POLA2 BICC1 TBL2 PRPSAP2 PRPF31 DDX3X NSUN5 B4GALT4 EFR3A TMEM43 LIPH IMMT UGDH RPL26 BRCA1 CNP KANK2 U2AF1 MMUT S100A11 GMDS CCT2 DDX54 FASTKD4 TMEM41B CDK6 RPS24 VAV2 PARN OCLN G6PD PTPN14 NUP35 RAI14 CDKN2AIP EDC4 ANKHD1 PRKDC GPC1 SERAC1 IGF1R ZFP36L2 KIAA1217 NFS1 HNRNPF NPTN WDR62 GOT2 PRIM2 CAV1 SLC5A3 CHST4 PLD1 ARHGEF12
Column: JCB_202307051_TableS2.xlsx-Sheet1-gene_name
Caption: abundance changes upon 6 and 12 h SWG treatments, respectively (Fig. S3 H and **Table S2**)  contains data used to analyze the surface proteomics experiment  Click here for additional data file

Paper: PMC10664280 (part 1 of 2)
